Paper: PMC11491892
Gene lists read by software from the paper's tables and supplementary files (Rummagene). Names were converted to human gene symbols, whatever the organism studied; row order is not kept.

Column: mmc2.xlsx-YSpecificGenes-Gene; mmc2.xlsx-YSpecificGenes-Ensembl_ID
Genes (43): AMELY, BPY2, BPY2B, BPY2C, CDY1, CDY1B, CDY2A, CDY2B, DAZ1, DAZ2, DAZ3, DAZ4, DDX3Y, EIF1AY, HSFY1, HSFY2, KDM5D, NLGN4Y, PCDH11Y, RBMY1A1, RBMY1B, RBMY1D, RBMY1E, RBMY1F, RBMY1J, RPS4Y1, RPS4Y2, SRY, TBL1Y, TGIF2LY, TMSB4Y, TSPY1, TSPY10, TSPY2, TSPY3, TSPY4, TSPY8, TSPY9, USP9Y, UTY, VCY, VCY1B, ZFY

Column: mmc3.xlsx-GlobinGenes-gene_id; mmc3.xlsx-GlobinGenes-external_gene_name
Genes (10): HBA1, HBA2, HBB, HBD, HBE1, HBG1, HBG2, HBM, HBQ1, HBZ
